Paper: PMC11211475
Gene lists read by software from the paper's tables and supplementary files (Rummagene). Names were converted to human gene symbols, whatever the organism studied; row order is not kept.

Column: 41598_2024_63707_MOESM1_ESM.pdf-8-IL-2R_alpha
Genes (21): CCL2 CCL5 CCL7 CXCL10 CXCL8 CXCL9 HGF IL10 IL13 IL18 IL1RN IL2 IL3 IL4 IL5 IL6 KITLG LIF MIF TNF TNFSF10

Column: 41598_2024_63707_MOESM1_ESM.pdf-12-IL-4
Genes (12): CCL2 CCL27 CXCL8 HGF IL10 IL15 IL17A IL3 IL7 IL9 KITLG TNFSF10
